Paper: PMC7424401
Gene lists read by software from the paper's tables and supplementary files (Rummagene). Names were converted to human gene symbols, whatever the organism studied; row order is not kept.

Column: CRIG2020-8217919.nxml--Gene_HGNC
Caption: sequencing was performed on an ion PGMTM system from amplicon libraries (Thermo Fisher Scientific) (**Table 1**)  Targeted genes panel for enamel structure anomaliesAMELXENAMAMBNDLX3ITGB6LAMB3AMTNWDR72MMP20SLC24A4KLK4BMP2ODAPHCOL17A1CNNM4FAM83HLAMA3ACP4GPR68
Genes (19): CNNM4 ENAM BMP2 GPR68 COL17A1 AMTN MMP20 AMBN KLK4 WDR72 ACP4 LAMB3 SACK1H ITGB6 DLX3 LAMA3 SLC24A4 AMELX ODAPH
